Paper: PMC3108919
Gene lists read by software from the paper's tables and supplementary files (Rummagene). Names were converted to human gene symbols, whatever the organism studied; row order is not kept.

Column: 1756-0381-4-12.nxml--Gene_name
Caption: GP runs are functions of a number of terminal that ranges from 1 to 2**3**  The 10 most recurring features in the solutions found by GPPRC1RFC4-NDC80UCHL5C16orf61DTLMELK
Genes (7): CMC2, DTL, MELK, NDC80, PRC1, RFC4, UCHL5
